Paper: PMC11137081
Source: Rummagene, which extracts columns of genes from supplementary tables. Genes are given as human symbols even where the study used another organism, and not in the table's order.

Column: 41598_2024_Article_61604.nxml-Table_1-Gene_Symbol
Genes (39): EDN1, VEGFA, ELOC, CDKN1B, HK1, CDKN1A, ANGPTL4, FLT1, PDK1, CREBBP, HMOX1, LDHA, EP300, MB, EGLN1, EPAS1, LTBR, NOS1, VHL, TEK, PFKL, IGFBP1, ALDOA, EGF, SLC2A8, HIF1A, ENO1, TP53, DDIT4, ELOB, NOS3, EGLN2, BCL2, RBX1, EGLN3, NOS2, NPPA, CUL2, SLC2A1

Column: 41598_2024_Article_61604.nxml-Table_2-Gene_name
Genes (11): EGLN2, SLC2A8, TEK, HK1, DDIT4, LTBR, EPAS1, NOS2, EDN1, ELOB, VHL
